Paper: PMC5788335
Source: Rummagene, which extracts columns of genes from supplementary tables. Genes are given as human symbols even where the study used another organism, and not in the table's order.

Column: pone.0190447.s001.xlsx-mergerHub_TFs_blue-Table_S1_Hub_genes_and_connected_transcriptional_regulators_in_blue_module
Caption: Fig 5D, Table 4 and **S1 Table**  Hub genes and connected transcriptional regulators in blue module.(XLSX)  Click here for additional data file
Genes (42): BANK1, BIN2, BLK, C16orf54, CCR6, CD19, CD53, CD79B, CNR2, CR2, CRIP3, CXCR5, EVI2B, FAM151A, FCAMR, FCER2, FCRL1, GPA33, HEMGN, IKZF1, IRAG2, LINGO3, LTB, MS4A1, NPHS1, P2RX2, P2RY10, PARP15, PTPRC, RASGRP2, RHOH, SELL, SLAMF6, SP140, SPIB, STAP1, TCL1A, TLR10, TNFRSF13C, TRAF3IP3, TREML2, VPREB3

Column: pone.0190447.s002.xlsx-mergerHub_brown_yellow-Table_S2_Hub_genes_and_connected_transcriptional_regulators_in_yellow_module
Caption: Fig 5E, Table 5 and **S2 Table**  Hub genes and connected transcriptional regulators in yellow module.(XLSX)  Click here for additional data file
Genes (31): CBLC, CDA, CLDN4, EPHX3, GDPD2, GPR15LG, IL1RN, JUP, KLK10, KLK11, KLK8, KRT14, KRT16, KRT6A, KRT6B, KRT78, LAD1, LCE3D, LYPD3, LYPD5, PKP3, PLA2G3, RAB25, SBSN, SFN, SLPI, SPRR1A, SPRR1B, SULT2B1, TGM1, TMEM79
